Paper: PMC11476989
Gene lists read by software from the paper's tables and supplementary files (Rummagene). Names were converted to human gene symbols, whatever the organism studied; row order is not kept.

Column: ijms-25-10324.nxml-Table_2-Human_COPD_Risk_Gene_Reviewed_by_Silverman_E_K_57
Genes (45): ASAP2 STN1 FGF18 C1orf87 CHRNA5 FAM13A SLMAP BMAL1 CHRNA3 PTPRO VGLL4 CCDC69 DENND2D MFHAS1 MMP12 SERP2 MTCL1 HSPA4 TERT SERPINA6 ID4 THRA DTWD1 SNRPF CITED2 ADCY5 SERPINA1 IER3 FBLN5 SPMIP8 SFTPD CYP2A6 RFX6 RREB1 MMP1 AGER IREB2 ADAMTSL3 RIN3 COL15A1 EML4 BTC DLC1 ITGB8 DDX1
